Paper: PMC6761161
Source: Rummagene, which extracts columns of genes from supplementary tables. Genes are given as human symbols even where the study used another organism, and not in the table's order.

Column: 41467_2019_12357_MOESM3_ESM.xlsx-Tab_2-Table_S2_Input_variables_for_PBUQ_and_pCO2_estimates_during_2_6-0_9_Ma
Caption: Supplementary Data
Genes (13): RPS23 FAU RPS27 HTR1E RPS28 RPS26 RPS25 RPS16 RPS19 RPS18 RPS15 RPS13 RPS21
